Paper: PMC2751603
Source: Rummagene, which extracts columns of genes from supplementary tables. Genes are given as human symbols even where the study used another organism, and not in the table's order.

Column: v1.xml-Table_2-Locus; v1.xml-Table_3-Locus
Genes (9): ATM, BARD1, BRIP1, MRE11, RAD50, RAD51, RBBP8, TBXT, TOPBP1
